Paper: PMC3308679
Source: Rummagene, which extracts columns of genes from supplementary tables. Genes are given as human symbols even where the study used another organism, and not in the table's order.

Column: v1.xml-Table_2-Symbol
Genes (14): SRMS, IGF1, PHLDB2, FKBP5, CXCR4, SOCS2, KCNMA1, NDRG1, CXCL9, KLK2, TMPRSS2, CXCL5, HPGD, EAF2
